Paper: PMC6590177
Source: Rummagene, which extracts columns of genes from supplementary tables. Genes are given as human symbols even where the study used another organism, and not in the table's order.

Column: DMRR-35-na-s001.docx-0-Supplementary_Table_1_Genetic_variants_that_influence_metformin_therapy_outcomes_-_Associations_with_nominal_significance_lacking_replication
Caption: Associations with nominal significance lacking replication (**supporting**)  Supplementary Table 1. Genetic variants that influence metformin therapy outcomes ‐ Associations with nominal significance lacking replicationSupplementary Table 2. Genetic variants that influence sulfonylureas/meglitinides therapy outcomes ‐ Associations with nominal significance lacking replicationSupplementary Table 3. Genetic variants that influence thiazolidinediones therapy outcomes ‐ Associations with nominal significance lacking replicationSupplementary Table 4. Genetic variants that influence DPP‐4 inhibitors/GLP1R Agonists therapy outcomes ‐ Associations with nominal significance lacking replication  Click here for additional data file
Genes (13): PPARGC1A, HNF4A, MC4R, IL1B, APOE, SRR, SLC22A4, DGKB, GLIS3, PPARA, GTF3A, SP1, CAPN10

Column: DMRR-35-na-s001.docx-1-Supplementary_Table_2_Genetic_variants_that_influence_sulfonylureas_meglitinides_therapy_outcomes_-_Associations_with_nominal_significance_lacking_replication
Genes (12): ABCA1, PAX4, CDKAL1, UCP2, APOE, IGF2BP2, POR, CAPN10, NEUROD1, NAMPT, PPARD, SLC30A8

Column: DMRR-35-na-s001.docx-2-Supplementary_Table_3_Genetic_variants_that_influence_thiazolidinediones_therapy_outcomes_-_Associations_with_nominal_significance_lacking_replication
Genes (18): NFATC2, SLC12A1, ADRB3, MTHFR, ADORA1, AQP2, TNF, RBP4, RETN, LEP, UCP2, KCNQ1, IGF2BP2, LPL, SLC30A8, LPIN1, IL6, PTPRD
